Source: Rummagene, which extracts columns of genes from supplementary tables. Genes are given as human symbols even where the study used another organism, and not in the table's order.

Genes (629): ABCA12, ABCF1, ABHD17B, ACAN, ACOXL, ACVR2B, ADAM15, ADAMTS12, ADAMTS17, ADAMTS18, ADAMTS9, ADAMTSL1, ADCY8, ADGRB1, AGBL3, AGRN, AHCTF1, AJUBA, ALDH3B2, ALDH5A1, AMDHD2, AMER2, AMPH, ANK3, ANKK1, ANO6, APBB1IP, APC, APLP1, AQP6, ARHGAP31, ARHGEF33, ARID1B, ARPP21, ART5, ASAP3, ATF5, ATG9B, ATP2B3, ATP8A2, ATXN1, ATXN2, AVL9, B4GALT7, BAG5, BBS1, BCAN, BCR, BEND5, BIVM-ERCC5, BNC2, BOD1L1, BRAF, BRCA2, BRD4, BSN, C6orf132, CACNA1A, CACNA1F, CACNA1I, CALN1, CCDC126, CCDC138, CCDC15, CCDC183, CD101, CD1C, CD200, CDAN1, CDH23, CDH3, CDHR4, CDK10, CEL, CELSR1, CEP128, CFAP91, CHD3, CHPF2, CHRNA2, CHTF18, CLASRP, CLBA1, CLCA1, CLCA2, CLEC12A, CLEC4A, CLEC7A, CLHC1, CNGB1, COL16A1, COL17A1, COL1A2, COL20A1, COL25A1, COL4A2, COL4A3, COL6A2, COL6A3, COL6A6, COQ4, CPEB4, CPNE4, CPQ, CR2, CREB5, CRNN, CTBP2, CTCFL, CTNND2, CTR9, CUX1, CUZD1, CYBA, CYCS, CYSRT1, D2HGDH, DACT2, DCAF8L2, DCDC1, DCHS1, DCSTAMP, DCTN2, DENND4B, DGCR6L, DIAPH1, DKK3, DLEC1, DLG5, DMKN, DMRT1, DMRT2, DNAH10, DNAH14, DNAH17, DNAH7, DNAI2, DNM1L, DNMT1, DOCK11, DOK7, DPF3, DPP3, DPP9, DRD4, DST, DSTYK, DUSP28, DZIP3, EBNA1BP2, ECT2L, EEF1D, EFCAB13, EFCAB3, EFHB, EGFLAM, ELAPOR2, ELL3, ELMO1, EOMES, EP400, EPPK1, ERC2, ERICH5, ERICH6, ERV3-1, EXD2, EXOC1, EXOC3L1, EZH1, FAM135B, FAM222B, FANCF, FAT1, FAT3, FAT4, FBN1, FBXL17, FBXL19, FBXO48, FBXW4, FHAD1, FHOD3, FIZ1, FLG, FMN2, FMO4, FNBP4, FOLR3, FOXC1, FREM2, FRMPD3, FSTL5, GATA5, GBP6, GIGYF1, GIGYF2, GLI2, GLT6D1, GNB3, GOLGA3, GPR179, GPR78, GPRC5C, GRB7, GRID1, GRPEL2, GSTA5, GSX1, GTF2H4, GTSF1L, GUCY1A1, HAPLN3, HCFC1, HERC3, HMX2, HRAS, HSPA2, HSPA5, HSPB1, IDE, IFI35, IFNA8, IFNL3, IFT122, IFT52, IFT70A, IGF2BP1, IGF2R, IGFN1, IGSF22, IK, IL11RA, INO80D, INSR, INTS1, INTS3, IP6K3, IPO7, IQCE, IQCJ-SCHIP1, IRX4, ITGAX, ITGB8, ITK, ITPR2, ITPRIPL1, JRK, JUP, KANK4, KANSL3, KBTBD2, KCNJ5, KCTD11, KDM4A, KIAA0825, KIAA1549, KIF18B, KIF4B, KLB, KLHL18, KLHL7, KLHL8, KMT2C, KMT5A, KPNA2, KRT10, KRT82, L3MBTL1, LAMA2, LARP1, LCA5L, LDHAL6A, LGALS3, LHX3, LHX9, LILRB3, LIMD1, LIMK2, LIPC, LPA, LRCH4, LRP1, LRP1B, LRP2, LRP6, LRRC37A3, LRRIQ3, LRRN4, LST1, LTN1, LVRN, LY75-CD302, MAGI3, MAML3, MAP1A, MAP2K4, MAP3K9, MAPK4, MCF2L2, MECOM, MED1, MED16, MEGF8, MEI1, MEOX2, METTL16, METTL17, METTL3, METTL9, MICAL3, MIOS, MKI67, MMACHC, MMRN2, MPL, MRE11, MSANTD1, MTCL1, MTMR14, MTO1, MTUS1, MUC16, MUC2, MUC3A, MUC6, MUC7, MXRA5, MYBBP1A, MYBPC3, MYCT1, MYH7B, MYOD1, MYORG, MYPOP, MYT1, NADK2, NAP1L5, NBEAL1, NCAPD2, NEB, NFASC, NFE2L1, NFRKB, NKX1-2, NLRC3, NLRP4, NOP14, NOTCH4, NPBWR1, NPLOC4, NPTX2, NRXN1, NSD2, NSUN3, NUFIP1, NUMA1, OBSCN, OC90, OGDHL, OPRK1, OR1L1, OR1L4, OR2A12, OR2T6, OR4D2, OR5V1, OR6K2, OR6Q1, OR6T1, OR7G3, OR9G4, OSBP, OTOGL, P4HA3, PABPC3, PAN3, PAPPA2, PARD6G, PARM1, PBRM1, PCDH1, PCDHA5, PCDHB12, PCDHB3, PCDHGA11, PCDHGA5, PCDHGA9, PCDHGB5, PCDHGB7, PCLO, PCSK5, PDK1, PDLIM5, PDZD2, PGAP1, PGK1, PHLDB1, PHLPP1, PIEZO1, PIEZO2, PIKFYVE, PITPNM2, PITPNM3, PIWIL4, PKHD1L1, PLA2G15, PLCD1, PLEKHA6, PLEKHG4B, PLG, PLIN4, PLXNA2, PNN, POLB, POLN, POMC, POR, POTEI, PPM1A, PPP1R12A, PPP2R2D, PPP2R3A, PRB2, PRKAB1, PRMT2IP, PRPF3, PRR21, PRRC2C, PRRT4, PSORS1C1, PTGR1, PTPN21, PTPN23, PTPRB, PTPRK, PTPRT, PUM3, PUS7L, PWWP2B, PYGB, QPCTL, QRICH1, RABGGTB, RALGDS, RANBP9, RBM19, RBM6, RBPJL, REC8, RFX4, RGS12, RHD, RHOT2, RIMOC1, RIMS2, RLN1, RNF123, RNF130, ROBO1, RP1L1, RPL39, RSPH6A, RTEL1, RTL5, RTN4, RUFY4, SACK1H, SACS, SASH1, SCAMP2, SCN11A, SCN7A, SCN9A, SCNN1B, SCRIB, SDR9C7, SEMA6D, SERPINA5, SETD1A, SF3B2, SFTPC, SGSM3, SH2D2A, SHANK1, SHISA8, SHOC1, SHQ1, SI, SIGLEC1, SIGLEC6, SIRAL2, SLAIN1, SLC16A5, SLC1A2, SLC29A4, SLC2A4RG, SLC44A4, SLC5A12, SLC6A16, SLC6A3, SLC8A3, SLX4, SMAP2, SMARCA4, SMOC1, SNX20, SORCS2, SOX13, SOX14, SP100, SPART, SPATA4, SPEG, SPHKAP, SPTB, SRGAP3, SRRM2, SRSF6, STARD13, STAT4, STEAP4, STK36, STT3A, SUPT20HL2, SYBU, SYNPO2, SYNRG, TACC3, TAMALIN, TANC1, TAS1R2, TAS2R19, TAS2R60, TBC1D14, TBC1D16, TBC1D8B, TCF15, TCF20, TCHH, TCP11L1, TDRD1, TEAD2, TENM1, TERF2, TFIP11, THAP11, TIA1, TM9SF3, TMEM132D, TMEM144, TMEM217, TMEM97, TMPRSS13, TNIP1, TNN, TNR, TNRC6A, TOPAZ1, TP53, TPST2, TRANK1, TRIM42, TRMT11, TRMT44, TSLIG3B, TSNAX, TSPAN10, TTN, UBA7, UBAP2, UGT1A4, UGT2A1, UGT2B15, UGT3A1, UMAD1, UMODL1, USH1C, USH2A, USP44, VNN2, VSX1, VWA7, VWF, WAPL, WDFY4, WDR3, WDR33, WDR62, WDR87, WNT9A, WRN, WWOX, XIRP1, YJEFN3, YY1AP1, ZAN, ZC3H12A, ZFAT, ZFHX3, ZFHX4, ZFP36L2, ZFP91, ZFTRAF1, ZHX2, ZKSCAN1, ZMIZ1, ZNF264, ZNF33B, ZNF382, ZNF385C, ZNF462, ZNF471, ZNF483, ZNF568, ZNF582, ZNF585A, ZNF595, ZNF618, ZNF646, ZNF717, ZNF732, ZNF813, ZNF816-ZNF321P, ZNF839, ZPBP2, ZSCAN29, ZSWIM9, ZZEF1
Column: 13073_2019_654_MOESM2_ESM.xlsx-SW1417_tsv-gene_name

Genes (698): A2ML1, ABCA13, ABCB5, ABHD16B, ABI3BP, ABITRAM, ACACA, ACACB, ACCSL, ACD, ACHE, ACSM3, ADAM11, ADAM19, ADAMTS10, ADGRB3, ADGRV1, AFTPH, AGRN, AHNAK, AHNAK2, AIFM3, AKAP5, AKNAD1, AKT3, ALAS2, ALDH1L1, ALX1, AMY1A, ANAPC1, ANGPTL3, ANK1, ANKIB1, ANKRD17, ANKRD61, ANO5, AP4E1, APBA3, APC, APOD, ARFGEF1, ARHGAP44, ARHGAP6, ARID1A, ARID4B, ARPC5L, ARRDC5, ARSF, ARSI, ASIC4, ASIC5, ASXL2, ASXL3, ATRX, ATXN1, ATXN2L, ATXN7, B4GAT1, BAAT, BCAP31, BCL9L, BCOR, BCORL1, BICDL2, BMP7, BOD1L1, C16orf96, C1QB, C8G, C9orf50, CACNA1B, CACNB1, CALHM6, CAPN1, CAPN12, CAPRIN2, CASP8, CAVIN1, CCAR1, CCDC137, CCDC178, CCDC180, CCDC81, CCN1, CCSAP, CD101, CDH16, CDH22, CDKN1C, CDSN, CEACAM16, CEL, CELSR2, CENPW, CEP290, CEP295, CERS2, CES3, CFD, CHAT, CHI3L2, CHRM2, CHRND, CHST10, CHSY3, CIT, CLCA2, CLIC6, CLIP2, CLUL1, CNTN3, CNTN5, CNTNAP5, COL15A1, COL22A1, COL27A1, COL4A2, COL6A2, COL8A2, CORIN, CPPED1, CPS1, CPXM2, CRACDL, CRLF3, CRYBG2, CRYBG3, CSMD1, CSMD2, CSNK1D, CTHRC1, CUL9, CWF19L2, CXCR4, CXorf38, CYP2C9, DCAF12L2, DCAF13, DCAF8L2, DCP1B, DDX60L, DHX57, DIP2B, DLEC1, DLGAP4, DNA2, DNAH11, DNAH14, DNAH17, DNAH5, DNAJC10, DNAJC21, DNASE1L2, DNHD1, DOCK8, DROSHA, DYNC1H1, EDA, EDA2R, EEA1, EFHD2, EFS, EGR3, EHBP1L1, ELK3, EMC10, EME2, EML6, ENGASE, EPHB1, EPOR, EPS8L3, ERICH6, ERICH6B, ERN1, ESPN, ESRP2, ETNPPL, F11R, FAAH2, FAM124A, FAM124B, FAM149A, FAM177A1, FAM47A, FANCA, FBXO21, FBXW7, FCRL2, FER1L5, FER1L6, FEZ2, FHIP2B, FLG, FLT1, FMN2, FNDC1, FNDC3A, FOCAD, FOLR3, FOSL2, FOXD4L1, FOXF2, FOXK1, FOXO6, FOXP1, FOXP4, FPGT, FREM2, FREM3, FSCN1, FSTL5, FUZ, GAL3ST2, GALNT17, GAS2L2, GBF1, GCN1, GFY, GIMAP1-GIMAP5, GIMAP8, GLRA1, GLTP, GLUL, GMEB2, GOLGA4, GPALPP1, GPR137, GPR180, GPRASP3, GPRC6A, GREB1, GRM4, GRP, GTF3C1, H1-5, H2AC6, HBS1L, HCCS, HCN3, HECW1, HEPACAM, HEY1, HIP1, HIPK3, HK2, HLA-A, HNRNPA0, HRC, HTR3D, HYDIN, IFNGR1, IFT25, IFT38, IGF2R, IGSF10, IKBIP, IL10RB, IL12RB1, IL4R, ILF3, IMPA1, INTU, IQCE, IRAG1, ISL1, ITGAL, ITGB2, ITGBL1, ITPRID1, JMJD1C, KATNB1, KBTBD12, KCND1, KCNH1, KCNH5, KCNK12, KCNK13, KCNQ3, KCNQ5, KCNS1, KCTD16, KCTD19, KDM2A, KDM4A, KHDC1L, KIAA1191, KIAA1217, KIF21B, KIF4B, KISS1, KIZ, KLHDC7A, KLHL15, KLHL18, KNDC1, KRAS, KREMEN1, KRT10, KRT40, KRT86, KRTAP10-1, KRTAP4-7, LAMA2, LAMA3, LAMC3, LAMP1, LARS1, LAYN, LBX2, LCOR, LDLRAP1, LHX8, LRATD1, LRFN2, LRMDA, LRP1B, LRP5, LRRC25, LRRC37B, LRRC70, LRRCC1, LRRK2, LRTM3, LTN1, M1AP, MAB21L4, MAGED2, MAGEE1, MAGEF1, MAGI2, MAN2B2, MAP2, MAP3K10, MAP3K4, MAP4K2, MAP6, MAPK8IP3, MARF1, MAZ, MBNL3, MCM2, MDC1, MDN1, MED12L, MELTF, MFRP, MIB2, MKI67, MMP8, MMS19, MPG, MPL, MPP2, MROH2B, MROH6, MROH7, MSH6, MSX1, MTCH1, MTHFD2, MTMR4, MUC12, MUC16, MUC2, MUC22, MUC3A, MUC5AC, MUC5B, MYH1, MYO7A, NAV2, NBAS, NBEAL1, NCAPG, NCOA1, NCR2, NECTIN2, NEK7, NELL1, NELL2, NHSL1, NKX2-4, NLRP2, NOD2, NOMO1, NOP16, NOS3, NOX3, NPAP1, NPAS3, NPC1L1, NR1D1, NRCAM, NRIP1, NRXN1, NUFIP2, NUP155, NUP98, NXF3, OASL, OBSCN, OLFM1, OR2A5, OR2T2, OR2Y1, OR4C16, OR52M1, OR56A3, OR5D16, OR5M10, OR6B2, OR7D4, OTOG, OTOP2, PABPC3, PACS1, PADI4, PAK4, PAK5, PAPPA, PAPPA2, PARD3, PARD3B, PAX5, PBX1, PCDH11X, PCDH17, PCDH18, PCDH19, PCDHA12, PCDHB12, PCDHB13, PCDHB8, PCDHGB3, PCDHGB6, PCTP, PDGFC, PDZD2, PEPD, PEX1, PFKFB2, PGAP2, PHACTR1, PHF8, PHOX2A, PHYH, PI4KB, PIEZO1, PIEZO2, PIGG, PIGT, PIK3R4, PIKFYVE, PKD1, PKHD1, PLAAT5, PLCE1, PLCH2, PLEC, PLEKHH1, PLEKHN1, PLIN4, PLPPR2, PLTP, PLXNA2, PLXNA4, PLXNB1, PNRC1, POF1B, POLG, POLL, POM121, PPFIA2, PPRC1, PRB1, PRB3, PRDM2, PRKAA2, PROM1, PROSER1, PRR16, PRR23B, PRRC2B, PSPC1, PTCH2, PTCHD3, PTK2B, PTK7, PTPN13, PTPN14, PTPN22, PTPN5, PTPRS, PTPRT, PURB, PXDNL, PYGO1, R3HCC1, RAB34, RAD21L1, RADX, RAPGEF2, RASA1, RBM23, RBM27, REXO1, RFC3, RGSL1, RHAG, RHBDF2, RHD, RIC1, RITA1, RNF216, ROS1, RPS6KA2, RRAS, RREB1, RSBN1L, RTCA, RTL1, RTN1, RTN3, RYR3, S1PR3, SAMD12, SART1, SCAF1, SCML2, SCRIB, SDK1, SDR42E1, SEL1L2, SELENOV, SEMA4G, SEMA6B, SEMA6C, SENP6, SERPINE3, SETD1A, SETD1B, SF3A1, SH2D2A, SH3BP2, SH3PXD2B, SH3RF2, SHANK1, SIAE, SIPA1L3, SIX5, SLC23A2, SLC25A23, SLC25A43, SLC26A9, SLC30A9, SLC33A1, SLC35E4, SLC4A3, SLC5A9, SLC6A16, SLC6A7, SLC7A14, SLC9C1, SLC9D1, SLFNL1, SLX4, SMAD4, SMAD9, SMC1A, SMCP, SMCR8, SMIM21, SMPD1, SOX8, SOX9, SPANXN3, SPATA18, SPEF2, SPESP1, SPMIP7, SPP1, SPSB3, SQSTM1, SRPK3, SRRM2, ST8SIA4, STAB1, STAB2, STAT1, STK10, STK25, STK32B, STK35, STK39, STX11, SULT1C2, SUZ12, SV2A, SV2C, SYTL5, TAAR9, TACC2, TACC3, TAMALIN, TAS1R1, TBR1, TCHH, TDRD6, TENM2, TENM4, TGM3, THBD, THEMIS, THNSL1, TIGD4, TIMELESS, TIMM44, TMEM185A, TMEM205, TMEM214, TMEM255B, TMEM45A, TMEM52, TMPRSS11E, TMTC1, TNFRSF10A, TNFRSF10D, TNRC18, TOMM70, TOP3A, TP53, TP53BP2, TPCN1, TPO, TPTE2, TRERF1, TRIM10, TRO, TRPC3, TRPM4, TSHZ3, TTC16, TTC39A, TTK, TTN, U2SURP, UAP1L1, UBASH3B, UBQLNL, UBR4, UGT1A6, UGT2A1, ULK1, UNK, URI1, USH2A, USP32, USP36, USP38, USP40, VCX, VRK3, VWA7, WASF3, WDFY2, WNK2, WWC1, WWP1, XDH, XIRP2, XKR8, XRN1, XYLT1, YEATS2, ZFP82, ZMYM3, ZNF135, ZNF257, ZNF276, ZNF28, ZNF33B, ZNF341, ZNF407, ZNF474, ZNF536, ZNF560, ZNF608, ZNF609, ZNF799, ZNF835, ZNF844, ZNF862, ZNF93, ZP1, ZRSR2, ZSCAN26, ZXDB
Column: 13073_2019_654_MOESM2_ESM.xlsx-SW1463_tsv-gene_name

Genes (941): AASDH, ABCA4, ABCB6, ABCC3, ABCC6, ABT1, ACE2, ACIN1, ACKR4, ACOD1, ACSL6, ACTL9, ACTN1, ADAM12, ADAM32, ADAMTS17, ADAMTS7, ADAMTSL4, ADARB2, ADCY1, ADGRA2, ADGRB1, ADGRV1, ADNP, ADRB3, AEBP1, AGBL1, AGER, AGK, AGMAT, AGMO, AHDC1, AHNAK2, AKAP5, AKAP9, ALDH1L1, ALOX15, ALOXE3, ALS2, ANK3, ANKLE1, ANKMY1, ANKRD17, ANKRD33B, ANO8, APBA3, APC, APCDD1L, APMAP, APOL4, ARAP1, ARFGEF1, ARHGAP22, ARHGAP4, ARHGEF37, ARSH, ASPSCR1, ATG2B, ATM, ATP10A, ATP12A, ATP1A1, ATP1B1, ATP5MF-PTCD1, ATP6V0C, AUTS2, AVP, B4GALNT1, BAZ2B, BBS12, BBS2, BBS7, BCL9, BEND7, BHLHE23, BMP3, BRS3, BTBD1, BTBD16, C10orf67, C1QA, C1QTNF9, C1orf94, C2CD4C, C2orf15, C5, C5orf58, C6orf118, CABLES2, CACNA1A, CACNA1G, CAD, CADM1, CALCA, CALD1, CASP5, CASP8AP2, CBLC, CCDC179, CCDC22, CCDC7, CCDC93, CCKBR, CCL3L1, CCNO, CCT5, CD55, CDC42BPA, CDH3, CDK5RAP2, CDR2L, CEACAM18, CEL, CENPU, CEP104, CEP250, CEP350, CEP41, CEP76, CERS4, CERS5, CETN1, CFAP36, CFAP52, CFAP65, CFAP97, CGAS, CHD6, CHD9, CHGB, CHPF, CHPF2, CHPT1, CHST10, CHST12, CHST3, CHSY3, CHURC1-FNTB, CLASP2, CLCA1, CLIP2, CMYA5, CNBD2, CNOT6, COL12A1, COL1A2, COL21A1, COL25A1, COL3A1, COL5A2, COL6A1, COL6A3, COL8A1, COL9A2, COMP, COPE, COQ10B, CPEB3, CR2, CRAT, CROCC, CSF2RB, CSHL1, CSMD1, CSNK1G3, CST2, CTCFL, CTRB1, CUX2, CXCL12, CXCL16, CYP11B1, CYP2C18, DAAM1, DAB2IP, DAW1, DBF4, DBNDD1, DCLK3, DDX1, DDX18, DDX28, DEMA1, DES, DIAPH3, DLG5, DMD, DMXL1, DNAH1, DNAH11, DNAH5, DNAH8, DNAH9, DNAJB12, DNASE1L2, DNPEP, DOC2B, DOCK2, DOK2, DOK5, DOP1B, DPP6, DRC7, DST, DSTYK, DTX2, DUSP12, DYSF, ECE1, ECHS1, ECM1, EDC3, EFCAB5, EHD2, EHD4, ELMO1, ENTREP1, EPB41L3, EPHA8, EPHB3, EPS15, EPS8, EPX, EPYC, ERBB2, ERICH2, ERICH6, ESR2, ESRRB, EVI2A, EXOC1, EXOSC4, EYS, EZHIP, F11R, FA2H, FAAP100, FAM135A, FAM180A, FAM47C, FAP, FARP2, FBN2, FBRSL1, FBXL8, FBXO24, FBXO7, FCRL3, FCRL5, FDFT1, FER1L5, FERMT1, FFAR4, FGF18, FGF6, FHIP2B, FIBIN, FLG2, FLNB, FLT4, FMN2, FNDC3B, FOCAD, FOLH1, FOXF2, FOXJ2, FRAT1, FREM2, FRMD4A, FRMPD1, FRMPD4, FRYL, FSCN2, FSIP2, FSTL4, FUT7, FZD5, GABBR1, GABRA2, GABRE, GADD45GIP1, GALR1, GARIN1A, GARIN2, GBGT1, GBP3, GCFC2, GEN1, GIGYF2, GIMAP4, GJD2, GK2, GLI3, GLYATL1, GMIP, GNAL, GOLGA6C, GOLIM4, GOLPH3, GP2, GPAA1, GPN1, GPR15, GPRC5C, GRAMD1B, GREB1L, GRHL2, GRID2, GRIK4, GRIN1, GSTA2, GTF3C4, HAAO, HBS1L, HCN4, HEATR9, HES4, HIVEP1, HNF4G, HNRNPA0, HOXA10, HOXA5, HOXB5, HRNR, HSF5, HSPA9, HTR1F, HTR5A, HTT, HYDIN, IAPP, IARS1, IFI16, IFIH1, IGF1R, IGSF10, IGSF22, IKBKB, IL17RC, IL1RAP, ILF3, ING3, INO80E, INSYN2B, INTS4, INTS8, IQCJ-SCHIP1, IRAG2, IRS1, ISG15, ISLR2, ITGA10, ITGA3, ITGB5, ITPKC, ITPR2, ITSN1, ITSN2, JAKMIP2, KALRN, KANK1, KANSL1L, KAT6B, KATNAL1, KCNA5, KCNAB1, KCND1, KCNH2, KCNH7, KCNK15, KCNQ3, KCNQ4, KDM3B, KIAA0753, KIAA0825, KIF12, KIF26A, KIF4B, KIFBP, KIR3DL3, KLHL26, KLHL41, KMT2D, KNDC1, KPRP, KRAS, KRCC1, KRI1, KRT14, KRT26, KRT80, KRT82, KRTAP10-10, KRTAP10-5, KRTAP10-7, KRTAP29-1, KRTAP5-1, LAMA5, LAMB4, LARGE2, LARS1, LATS1, LCN1, LDLRAP1, LGALS3BP, LGI2, LMOD2, LMX1B, LPIN3, LRFN5, LRGUK, LRIG3, LRIT2, LRP1B, LRP2, LRRC1, LRRC14B, LRRC4C, LRRK1, LRRK2, LRRTM1, LSM11, LVRN, LY75-CD302, LYRM2, MAB21L3, MAG, MAGEB10, MAGEB5, MAGEB6, MAGI2, MALRD1, MAP1B, MAP2, MAP3K21, MAP3K7CL, MAPKAP1, MARCHF4, MARVELD2, MBD5, MBOAT7, MCM2, MED30, MEFV, MEOX1, MEP1A, MGAT4A, MICAL2, MICAL3, MICALL2, MKNK2, MLLT3, MMAB, MMP16, MNS1, MNT, MPL, MPPED1, MRC1, MSH6, MSMB, MSR1, MTCL3, MTMR2, MTMR9, MTRF1, MTUS2, MUC1, MUC16, MUC17, MUC21, MUC3A, MUC4, MUC5B, MUC6, MXRA5, MYB, MYBPC2, MYH11, MYO15A, MYO18B, MYO19, MYO1B, MYO9A, NAA15, NACA, NAV2, NBEAL2, NCAM1, NDOR1, NEB, NECAB3, NECTIN2, NEK6, NIT2, NKD1, NKX1-2, NLGN4X, NLRC3, NLRP12, NLRP13, NLRP2, NLRP5, NMRAL1, NOD1, NOP53, NOX4, NPAP1, NPSR1, NR2E3, NR4A2, NRDC, NRDE2, NRXN2, NRXN3, NSD1, NT5C1B, NT5C1B-RDH14, NT5DC2, NTSR1, NWD2, NXPH1, NYAP1, NYAP2, NYNRIN, NYX, OAS3, OBSCN, ODAD1, ODAD2, OGDHL, OGG1, ONECUT2, OR10H1, OR13C2, OR1S1, OR2A2, OR2A4, OR2AK2, OR2L3, OR2T11, OR4N2, OR51A7, OR51F2, OR6Y1, OR7C1, OR8S1, ORM2, OSBP2, OTOG, OTOP3, OVCA2, PAIP2B, PAQR6, PCDH10, PCDH8, PCDHA10, PCDHA12, PCDHB10, PCDHGA1, PCDHGC3, PCDHGC4, PCLO, PCNT, PCSK1, PDCD10, PDE3B, PDE4A, PDIA2, PDZD2, PDZD4, PDZRN4, PEG3, PELP1, PEPD, PGLYRP4, PHETA1, PHEX, PHYH, PIEZO1, PIGO, PIK3C2B, PIKFYVE, PIWIL2, PKD1, PKDREJ, PKHD1L1, PLEKHA4, PLEKHG4, PLEKHG4B, PLEKHG5, PLEKHN1, PLSCR4, PLXNA2, PMEL, POFUT2, POGZ, POLD1, POLH, POU2F2, POU4F2, POU6F2, PPARD, PPIE, PPL, PPP1R37, PPP1R3A, PRAG1, PRAME, PRAMEF20, PREX1, PRG4, PRH2, PRKAR2A, PRODH2, PROKR1, PRPF31, PRR12, PRR23A, PRRC2B, PRRT3, PRTN3, PSMC3, PSME4, PTGDS, PTK2B, PTPN1, PTPN13, PTPRZ1, PTX3, PURG, PUS7, RAB34, RAB38, RAB5B, RABGEF1, RABL2B, RABL6, RACGAP1, RAET1E, RALGAPA1, RALGAPB, RAPGEF1, RAPGEF5, RAPH1, RASGRF1, RBFOX2, RBM44, RBMXL2, RCE1, RDM1, REEP3, RETSAT, REXO1, RFPL3, RFX2, RGS6, RHPN2, RIMBP2, RIMS1, RIMS2, RIPK2, RIPOR2, RNF103, RNF114, RNF123, RNF208, RNF217, RNF220, RNF40, RNF5, RNGTT, RNPC3, ROS1, RP1, RPA4, RPGRIP1L, RPP30, RPS6KA6, RPS6KC1, RPS6KL1, RRBP1, RREB1, RRH, RSPH14, RSPH4A, RTN3, RTTN, RUFY4, RUNDC3B, RUNX1T1, RXFP2, RXFP3, RYR1, RYR3, SAGE1, SALL1, SAMD10, SAMD9, SART3, SCARA3, SDAD1, SEC14L2, SEH1L, SEMA4G, SEPTIN8, SERPINA4, SESN2, SETBP1, SETD1B, SETD5, SGSM1, SH3PXD2B, SHC1, SHISA2, SHISAL2B, SHROOM1, SHROOM2, SHROOM3, SHTN1, SI, SIGLECL1, SIPA1, SIRPA, SLA, SLC16A7, SLC1A3, SLC26A3, SLC26A6, SLC26A7, SLC28A1, SLC2A2, SLC35A1, SLC35F3, SLC36A4, SLC37A4, SLC38A2, SLC44A4, SLC47A2, SLC4A1, SLC60A1, SLC61A1, SLC67A2, SLC7A4, SLC9A1, SLC9A7, SLCO1B3, SLCO1C1, SLITRK4, SLITRK6, SMARCA2, SMC2, SMCHD1, SMIM29, SMOC1, SMPD1, SMPX, SMYD1, SMYD5, SNX13, SNX20, SNX6, SOBP, SON, SP1, SP140, SP3, SPAG17, SPAG8, SPATA13, SPATA2, SPATA31D1, SPATC1, SPDYC, SPEF1, SPIB, SPIDR, SPON2, SPRTN, SPTB, SPTBN1, SPTLC3, SRRM1, SRRM2, SSBP1, ST14, STK11IP, STK17B, STK31, STK36, STPG2, SUN2, SUN5, SYNE1, SYNE2, SYNPO2L, SYT8, TAAR1, TADA2A, TAF3, TANC1, TASOR, TBC1D15, TBC1D9, TBR1, TCF3, TCHH, TDRD6, TEAD1, TECPR1, TECTA, TEKT4, TEKTIP1, TELO2, TENM3, TENM4, TET1, TEX47, TFIP11, TG, TGFB1I1, TGFBR1, THBS3, TIAM1, TIE1, TIGD3, TIGD6, TJP2, TKT, TLR3, TMBIM1, TMC5, TMCC2, TMEM140, TMEM234, TMEM236, TMEM255B, TMEM266, TMEM38B, TMEM67, TMEM8B, TMPRSS9, TNC, TNRC6A, TNS4, TOP3A, TOX3, TP53, TPI1, TPRN, TPRX1, TPSD1, TRAPPC11, TRDN, TRIM31, TRIM56, TRIM60, TRIO, TRO, TRPC6, TSC22D1, TSSC4, TTC27, TTC7A, TTC9, TTN, TTYH2, TUBA3E, TULP4, TUT4, TXNDC2, U2AF2, UBIAD1, UCKL1, UGGT2, UMOD, UNC13C, UNC50, UNC5B, URB1, USH2A, USP42, UST, UTRN, VGF, VN1R1, VPS13B, VPS13C, VPS50, VRTN, VSIG1, VWA3B, VWDE, VWF, WDR27, WDR33, WDR41, WFS1, WNT3A, WRN, XIRP2, XPO4, YBX2, YJU2, ZBTB37, ZBTB41, ZC3H14, ZDHHC21, ZEB2, ZFHX4, ZFP28, ZFP64, ZFP91, ZFYVE16, ZNF17, ZNF208, ZNF211, ZNF222, ZNF257, ZNF276, ZNF277, ZNF334, ZNF341, ZNF354C, ZNF426, ZNF473, ZNF485, ZNF503, ZNF628, ZNF630, ZNF655, ZNF70, ZNF716, ZNF749, ZNF780A, ZNF785, ZNF808, ZNF81, ZNF852, ZNRF3, ZYX
Column: 13073_2019_654_MOESM2_ESM.xlsx-SW480_tsv-gene_name

Genes (608): AASS, ABCA2, ABCC3, ACADVL, ADAM20, ADAM9, ADAMTS10, ADAMTS3, ADAMTS6, ADAMTSL3, ADCK1, ADCY4, ADGRB3, ADGRG4, ADH5, AFAP1, AFAP1L1, AFP, AGMAT, AGO1, AGT, AJM1, AKAP3, AKAP6, AKR7A3, ALDH1B1, ALPK1, AMER1, AMPD3, ANK1, ANKRD18A, ANKRD30A, ANKRD9, ANO5, APC, ARCN1, ARHGAP11A, ARHGEF15, ARRDC4, ASAP3, ATAD2B, ATM, ATP5ME, ATP6V0A2, B4GALT1, BAHD1, BAIAP2, BBC3, BBX, BCLAF1, BEND2, BIN1, BMP3, BMP5, BNC2, BPIFB4, BRD7, BRS3, BTBD7, BTNL8, C14orf132, C1RL, C1orf74, C2orf42, C6orf58, C8orf34, C8orf76, CACNB2, CADM1, CAMTA1, CAPRIN2, CARM1, CARMIL3, CASK, CCDC136, CCDC137, CCDC191, CCDC24, CCDC30, CCL26, CCL28, CCT8L2, CDIN1, CDK5RAP2, CENPI, CFAP46, CFAP65, CGN, CHD2, CHD6, CHLSN, CHPF2, CIAO2A, CLDN11, CLEC4F, CLK2, CMC4, CMYA5, CNNM2, COBL, COL14A1, COL18A1, COL5A2, COL6A3, COL6A5, COL6A6, COL8A1, COL8A2, CORO1B, CORO7-PAM16, CPA4, CPN1, CPVL, CRHR2, CRISPLD2, CROCC, CRYBG3, CSMD3, CSNK1G2, CUBN, CUL7, CYP2A6, CYP46A1, DBT, DCAF4L2, DCLRE1A, DCSTAMP, DCTN1, DDX51, DDX60, DHX8, DIAPH2, DISP2, DKK2, DMRT2, DMTN, DNAAF8, DNAH11, DNAH17, DNAH8, DNAJC25-GNG10, DNAJC6, DNASE1, DNHD1, DRD1, DRD5, DSCAML1, DZIP1, E4F1, ECPAS, EEPD1, EFCAB6, EGFR, EGLN1, EHBP1, EIF2AK3, EIF5B, ELMO3, ELOA, ELOA2, ENAM, ENPP5, EPHA5, ERAL1, ERAP1, ERBIN, ERC2, ERG28, ETNPPL, ETS2, EXOSC4, EXT2, FAAP24, FAM149A, FAM20B, FAM222A, FAM229B, FAM78A, FAP, FAT4, FBXW11, FBXW7, FCGBP, FCGR3A, FCRL1, FER, FGF2, FGF5, FLG, FLRT2, FMN2, FRYL, FUS, FZD1, G3BP1, GABRG3, GAK, GALNT1, GALNT8, GARNL3, GAS2L2, GBP3, GDF3, GGA3, GH1, GIGYF1, GIT1, GLCCI1, GLDN, GLG1, GLIS3, GLS2, GNA12, GNPTG, GP2, GP6, GPAA1, GPC2, GPER1, GPM6B, GPR151, GPR152, GPR156, GRIA2, GRID2IP, GRIN2B, GRINA, GRK5, GRK7, GUCA1C, H1-3, H2BC14, HBS1L, HCAR1, HECW1, HERC1, HGH1, HIP1R, HMCN1, HMGXB4, HNRNPUL1, HOXC9, HPSE2, HS3ST5, HSPB9, HSPH1, IFIT3, IFNA17, IFT46, IGFN1, IGHMBP2, IGSF10, IL21R, IPO4, IPO8, IQUB, ITGA11, ITGAM, ITGB8, JADE1, JAK3, JARID2, JPH2, JPT1, KANSL1L, KAT5, KCNA5, KCNC3, KCNH4, KCNJ12, KCNK15, KCNK6, KCNN2, KCNS1, KHDRBS1, KIAA0930, KIF18A, KIF20B, KLC2, KLHL42, KMT2D, KNDC1, KRAS, KRT7, KRT72, KRT84, KRTAP10-7, L3MBTL3, LAMA2, LDB2, LIX1, LMF2, LNX1, LPIN1, LRFN5, LRGUK, LRPPRC, LRRC32, LRRC4C, LRRK1, LXN, MAD1L1, MAMDC4, MAN2A2, MAP2, MAP4K1, MAPRE1, MATN1, MATN3, MCAM, MCC, MCL1, MCMBP, MCU, MDN1, ME3, MED29, MEGF6, MEIS2, MELTF, MINK1, MLH3, MLKL, MLXIPL, MMP19, MPHOSPH9, MPI, MPP2, MROH2A, MTCL3, MUC21, MUC3A, MUC5AC, MUC5B, MYB, MYC, MYH10, MYH11, MYH8, MYO1G, NBEAL2, NBPF3, NDC1, NDST4, NEDD4, NEK11, NEK4, NELFA, NES, NETO1, NEURL4, NFXL1, NIBAN1, NLRC4, NLRX1, NOS3, NPC1L1, NPM2, NTSR1, NUP88, OAT, OOEP, OR10G7, OR10H4, OR10R2, OR12D2, OR13D1, OR2M4, OR4A15, OR4C16, OR5AS1, OR8K3, ORAI2, P2RX7, PALS1, PAQR7, PARS2, PAX8, PCDH8, PCDHB11, PCDHGC4, PCK1, PCLO, PDCD4, PDZD8, PELI3, PEPD, PEX5, PEX6, PGAP1, PGPEP1L, PGR, PHRF1, PIEZO1, PKD1, PKD1L3, PKHD1L1, PKN3, PLA2G3, PLA2G7, PLEKHA7, PLEKHG1, PLEKHG6, PLEKHM2, PMS1, POLQ, POM121, PPFIBP1, PPIG, PPP1CC, PPP5C, PPP6R1, PRAMEF15, PRB1, PRB2, PRB4, PRDM16, PREX1, PROM2, PRPF19, PRRC2C, PRRG4, PRSS21, PSG5, PSMC1, PSMD4, PSPC1, PTGDR, PTK2B, QPCT, RAB6C, RABL2B, RAD23B, RAI1, RANBP2, RANBP6, RAPGEF1, RASAL3, RBFOX2, RBM20, RECQL4, RFC1, RFNG, RFX2, RGS6, RPGRIP1, RRP9, RUBCN, RUSC1, RXRG, SACS, SALL1, SAMD4B, SAMD9L, SAMHD1, SAMSN1, SASH1, SCN10A, SCRN2, SCRT2, SDK1, SDSL, SEC24D, SEMA4B, SEMA6D, SERPINA4, SERPINC1, SETD1A, SETD2, SFTPA1, SGSM3, SH2D3C, SH3GL2, SH3RF2, SHANK1, SIGLEC5, SIK3, SIPA1L2, SIX6, SLC12A7, SLC16A6, SLC16A9, SLC18A3, SLC25A29, SLC27A6, SLC32A1, SLC35B4, SLC3A1, SLC4A1, SLC4A4, SLC5A5, SLC6A2, SLC9A1, SLC9A8, SLFN13, SLITRK3, SMAD7, SMARCA2, SMG8, SMPD3, SON, SORCS1, SOX5, SOX6, SPANXB1, SPAST, SPATA31H1, SPATC1, SPECC1, SPEN, SPICE1, SPMIP10, SPNS3, SPOCD1, SPTB, SPTBN5, SPTLC3, SRRM2, SSTR5, STAB2, SYBU, SYNE1, SYNGAP1, TACC2, TAOK3, TBCEL, TCERG1L, TCF7, TCTN3, TECPR1, TEDC2, TESK1, TEX14, TEX47, TG, THBS3, TIE1, TMC6, TMC7, TMEM107, TMEM121B, TMEM255B, TMEM63C, TMLHE, TMX3, TNFRSF11B, TNFRSF25, TNIP1, TNK2, TNN, TNNC2, TNRC18, TNXB, TOP2B, TP53, TPR, TPRN, TRAPPC13, TRO, TRPM1, TRPM2, TRPS1, TSKS, TTC21A, TTI1, TTN, TULP3, TXNDC16, UBR4, UGT2B10, UMODL1, VPS13C, VPS8, VWA5B2, WDR35, WDR4, WFDC6, WNT8A, XPC, XPO7, ZFAT, ZFHX3, ZFPM2, ZGRF1, ZIM3, ZNF16, ZNF280A, ZNF281, ZNF404, ZNF417, ZNF43, ZNF469, ZNF517, ZNF561, ZNF571, ZNF615, ZNF616, ZNF624, ZNF629, ZNF682, ZNF717, ZNF728, ZNF75A, ZNF764, ZNF793, ZW10, ZYX, ZZEF1
Column: 13073_2019_654_MOESM2_ESM.xlsx-SW837_tsv-gene_name

Genes (765): A2ML1, ABCA12, ABCA6, ABCA7, ABCB9, ABCD1, ACAD9, ACO1, ACOD1, ACSL1, ACVR1C, ADAMTS2, ADAMTSL1, ADAMTSL2, ADAMTSL4, ADCY1, ADCY10, ADCY5, ADGRG1, ADGRL1, ADGRL2, ADRA1D, AEN, AFDN, AFF3, AFF4, AGAP2, AGMAT, AHNAK2, AHSA1, AKAP9, AKNA, ALDOC, ALK, ALPK1, AMER3, AMIGO3, ANGPTL6, ANKHD1-EIF4EBP3, ANKLE2, ANKRD2, ANKRD45, ANKRD50, ANKRD65, ANKS1A, ANKS1B, AOC3, AOX1, APAF1, APC, APOA1, APOBR, APRT, ARFGEF1, ARFGEF3, ARHGAP32, ARID5A, ARK2N, ARMC5, ARMCX1, ARPC1A, ARPP21, ARSH, ARX, ASCC2, ASPM, ASXL3, ATN1, ATP1A4, ATP2B4, ATP4A, ATP7B, ATP8B3, ATPAF2, ATXN1, B3GALNT2, B3GAT1, BACE1, BBS10, BBS2, BBS4, BCAR3, BCL11A, BCL11B, BCL9L, BEST1, BHLHE22, BLTP3A, BLZF1, BRCA2, BSN, BTAF1, BUD23, C11orf24, C11orf97, C14orf132, C1QL2, C2CD4D, C4orf17, C6orf141, C7orf25, CACHD1, CACNA1D, CACNA1H, CACNA1I, CAPN5, CAPNS2, CARS2, CASS4, CBLL1, CC2D2A, CCAR2, CCDC157, CCDC18, CCDC180, CCDC22, CCDC38, CCDC88A, CCDC88C, CCNA1, CCNT2, CCPG1, CDK13, CDON, CDSN, CEACAM19, CELSR3, CEP104, CER1, CFAP44, CFAP47, CFAP77, CFAP95, CFH, CFI, CFP, CHD1, CHD5, CHD7, CHEK2, CHRDL1, CHRNA7, CHRNB4, CHST5, CIT, CLASP1, CLOCK, CLPSL1, CLPTM1, CMPK2, CNBD1, CNGB1, CNGB3, CNTNAP5, CNTROB, COL18A1, COL1A2, COL26A1, COL28A1, COL4A6, COL5A2, COL5A3, COL6A3, COQ8A, COX6A2, CPE, CPXM1, CR1, CRACDL, CRY2, CRYGA, CSF2RB, CSKMT, CSMD1, CSMD2, CTNNA3, CTXN1, CUX2, CXCR3, CXCR4, CXorf65, CYC1, CYP11B1, CYP3A7-CYP3A51P, CYP7A1, DAB1, DACT3, DCHS2, DDX24, DDX6, DEFB113, DENND6A, DES, DHCR7, DIP2B, DLEU7, DLGAP2, DMRTA1, DMXL2, DNAH10, DNAH11, DNAH5, DNAH8, DNAH9, DNAJC4, DNHD1, DNMT3B, DOCK1, DPEP2, DPP4, DPY19L1, DSG4, DST, DVL3, DYNC2I2, EEF2K, EFCAB5, EFHB, EHD3, EHMT1, EIF4ENIF1, EMB, EMSY, EOLA2, EPG5, EPHB6, ERI3, ERICH6, ESCO1, ESYT1, EVC2, EXD3, EXOSC2, EYS, F11, F13B, F5, FAM13A, FAM47A, FAM53A, FAM9B, FASN, FASTKD2, FBH1, FBN3, FBXO10, FBXO38, FBXO41, FBXW7, FCGR2B, FCHO2, FER1L5, FGL1, FHIP1A, FICD, FJX1, FLG, FLG2, FLNA, FMN2, FMO5, FN3K, FNDC3A, FOLH1, FPGS, FREM1, FRG2, FRMD4A, FSCB, FSIP2, FSTL5, FYCO1, GAL3ST3, GAREM1, GASK1B, GCC1, GCFC2, GDF7, GJA3, GLB1L3, GLT8D1, GMPR2, GPATCH8, GPR148, GPR4, GPR75, GPR83, GPRC5C, GPRIN2, GREB1, GRIN2C, GSE1, GSN, GSPT2, GTF2B, GTF2H1, GTF2H3, GUCY2F, HAS2, HAUS5, HDAC7, HEATR5B, HENMT1, HHLA2, HIBCH, HLA-A, HPS1, HSD17B2, HTT, ICMT, IFI35, IFIH1, IGF1R, IGLL5, IGSF22, IKBIP, IKZF1, IL15RA, IL17RC, IL1A, IL26, IL33R, ILDR2, INO80, INPP4B, IPO9, IQGAP3, IRF4, ITGB4, ITIH2, ITPR1, ITPR2, KANK1, KATNBL1, KBTBD11, KCNG2, KCNH6, KCNJ1, KCNJ12, KCNK5, KCNT1, KCTD11, KDM2A, KDM4B, KEAP1, KIAA0408, KIAA1549, KIF1A, KIF21A, KIF21B, KIF3C, KIF4B, KIF7, KIR2DL1, KIRREL1, KIT, KLF17, KLHL38, KLK6, KMT2B, KMT2C, KPNA7, KRAS, KRT16, KRT6B, KRT71, KRTAP10-10, KRTAP13-3, KYNU, LAMA3, LATS2, LOXHD1, LPCAT4, LPIN1, LRP10, LRP5, LRRC27, LRRC4, LRRC58, LRRC71, LRRCC1, LRRFIP1, LRRIQ1, LSAMP, LTB4R2, LTBP1, LY6E, LZTS2, LZTS3, MAB21L4, MACF1, MACIR, MAFG, MAP2, MAP3K15, MAP3K2, MARCHF5, MARF1, MARK4, MATN2, MCM9, MDN1, ME3, MEIOC, MICALL2, MIDN, MIER2, MKNK2, MLKL, MMUT, MNMIP1, MOCS3, MPDU1, MROH7, MSH2, MSH6, MSTN, MTCL1, MTHFS, MTMR6, MTX2, MUC12, MUC16, MUC3A, MUC6, MUC7, MUSK, MXRA5, MYH1, MYH11, MYH9, MYMK, MYO15A, MYO18B, MYO1D, MYO1H, MYOC, NALCN, NALF1, NBAS, NDC1, NDC80, NDUFB6, NEB, NEFM, NEXMIF, NKPD1, NLRC3, NLRP12, NLRP13, NME8, NOCT, NPAS4, NPR1, NR3C1, NRG3, NRTN, NT5C1A, NTN3, NTPCR, NUBP1, NUBP2, NUCB2, NUDT19, OCIAD2, OMA1, OR2S2, OR2T11, OR4C13, OR4S1, OR51A7, OR51G1, OR51V1, OR52A5, OR5J2, OR5K2, OR6F1, OR6Y1, OR8K3, OSBPL5, OTOA, OTOG, OTUD7A, PAPSS1, PASK, PBXIP1, PCDH10, PCDH17, PCDHA3, PCDHA7, PCDHAC2, PCDHGB6, PCDHGC3, PCDHGC5, PCM1, PDE1A, PDGFD, PDGFRA, PELP1, PET100, PFKM, PGAM2, PHF13, PHF2, PHKG1, PHLDB1, PHYKPL, PI4KA, PIEZO1, PIEZO2, PIK3R5, PIKFYVE, PIWIL2, PKD1, PLAC1, PLBD2, PLCB3, PLCXD3, PLD1, PLEKHA5, PLOD3, PLXNA2, PMS2, POLA1, PPFIA4, PPL, PPM1L, PPP1R3A, PPP1R3E, PPP2R3A, PPP4R3A, PPP6R1, PRAG1, PRB1, PRB2, PRB3, PRDM16, PRDM2, PRG2, PRSS12, PSMB10, PSMB5, PSMD5, PSMD8, PTBP3, PTK7, PTPRB, PTPRM, PXDN, PXDNL, PXN, RAB40A, RALY, RAMP3, RANBP2, RAPGEF6, RASAL1, RASGRF2, RAVER1, RBM10, RBM47, RET, REXO1, RFFL, RHBDF2, RMND1, RNASE3, RNFT1, ROBO3, RPGRIP1L, RPL19, RRP12, RSPH10B, RTL1, RTN2, RUFY4, RYR1, RYR2, RYR3, SACK1H, SALL1, SALL3, SARDH, SAXO6, SBF1, SCN10A, SCN4A, SCRIB, SDK2, SEC16A, SEC61A1, SEMA3A, SEPTIN4, SERPINA10, SFI1, SGK2, SGPP2, SH2B2, SH2D3A, SH3BP4, SHOC1, SI, SIK3, SIRAL2, SLC16A9, SLC18A3, SLC25A29, SLC25A37, SLC38A12, SLC40A1, SLC45A1, SLC4A5, SLC51B, SLC6A2, SLC7A2, SLC7A3, SLC9A4, SLCO1A2, SLCO2A1, SLIT3, SLITRK4, SMAD4, SMARCA2, SMG6, SMO, SNAPC4, SNCAIP, SNX10, SNX16, SORBS2, SOX5, SOX7, SPANXN2, SPATA17, SPATA25, SPATA31C2, SPATA31E1, SPATA33, SPCS1, SPRING1, SPTBN2, SRCAP, SRD5A2, SRPRB, SRRD, SRRM4, ST6GAL2, ST6GALNAC6, STAB2, STK31, STK35, STXBP5, SUCO, SULF1, SULT1C2, SVEP1, SYK, SYNE1, TAB1, TACC2, TACR3, TAF1, TAF4, TAS1R3, TAS2R46, TAS2R60, TBC1D10A, TBC1D19, TBX20, TCERG1, TEAD1, TEP1, TF, TFAP2D, TFG, TG, TGM3, THNSL2, TIMELESS, TIMM44, TMC2, TMEM106C, TMEM109, TMEM132D, TMEM161A, TMEM182, TMEM201, TMPRSS15, TMPRSS9, TMUB1, TOMM40L, TPPP, TPRG1, TRIM23, TRIM47, TRIM66, TRIM71, TRIOBP, TRPM2, TRRAP, TSGA10, TSHZ2, TSPAN32, TTLL3, TTLL5, TTN, UACA, UAP1, UBC, UBE2O, UBR4, UBR5, UGCG, UGGT2, UGT1A9, UGT2B11, UNC45B, UPK3A, USP13, USPL1, VCX3B, VIRMA, VPS13B, VPS53, VRK2, VWA1, WDR87, WFIKKN1, WNK3, WWC3, XDH, XRCC4, ZC3H6, ZCCHC14, ZCCHC4, ZFAND1, ZFAND3, ZFHX4, ZGRF1, ZHX2, ZNF101, ZNF112, ZNF142, ZNF143, ZNF197, ZNF208, ZNF233, ZNF273, ZNF292, ZNF366, ZNF445, ZNF469, ZNF554, ZNF556, ZNF57, ZNF652, ZNF716, ZNF721, ZNF780A, ZNF891, ZNF91, ZSCAN10, ZSCAN5A, ZSWIM5, ZYX
Column: 13073_2019_654_MOESM2_ESM.xlsx-V411_tsv-gene_name

Paper: PMC6599263 (part 13 of 14)
